Source: Rummagene, which extracts columns of genes from supplementary tables. Genes are given as human symbols even where the study used another organism, and not in the table's order.

Genes (59): ACE, AKAP10, BTN3A2, CACNA1I, CALN1, CNTN4, CRHR1, CSTPP1, CTSF, CXXC5, DDR1, DGKZ, DNAJC19, EFCAB10, ELFN1, ENOX1, EP300, FADS1, FURIN, H2BC12, H2BC15, H4C11, H4C8, HIP1R, HSPA9, IGSF9B, KCNB1, KLF10, KMT5A, LINC02210-CRHR1, LRRC37A, MAP1A, MAPT, MDK, NGEF, NRGN, NUDT1, PITPNM2, PLCH2, PLEKHO1, PLPP5, PRR12, PTN, QPCT, RC3H1, SLC68A1, SMIM15, STH, TRIM26, TRIM27, TRIM8, TYW5, WBP1L, XPNPEP1, ZKSCAN3, ZNF184, ZNF311, ZNF664, ZSWIM6
Column: NIHMS1812254-supplement-7.xlsx-Table_S6A_Glu_unstimulted-Unnamed_3
Caption: predictions were obtained, nominating 272 variants that overlapped enhancers linked to 258 unique genes (**Table S6**)

Genes (68): ACE, AKAP10, AS3MT, ASIC1, BTN3A2, CACNA1I, CALN1, CNTN4, CPNE8, CRHR1, CSTPP1, CTSF, CXXC5, DDR1, DGKZ, DNAJC19, EGR1, EP300, FADS1, H2BC12, H2BC15, H4C8, HIP1R, HSPA9, IGSF9B, KCNB1, KLF10, KMT2E, KMT5A, LINC02210-CRHR1, LRRC37A, MAD1L1, MAP1A, MAPT, MDK, NDUFA13, NGEF, NISCH, PCID2, PITPNM2, PLCH2, PLCL1, PLPP5, PRR12, PTN, PUS7, RC3H1, RGS6, SEMA3B, SLC68A1, SMIM15, SPC25, STH, TRARG1, TRIM26, TRIM27, TRIM8, TYW5, VPS29, WBP1L, XPNPEP1, XRN2, ZKSCAN3, ZMAT2, ZNF184, ZNF311, ZNF664, ZSWIM6
Column: NIHMS1812254-supplement-7.xlsx-Table_S6B_Glu_30min-Unnamed_3
Caption: predictions were obtained, nominating 272 variants that overlapped enhancers linked to 258 unique genes (**Table S6**)

Genes (154): ACE, ADD3, AKAP10, AMBRA1, ANP32E, APH1A, ARL17B, ARL3, AS3MT, ASIC1, ATP6V1C1, AZIN1, BORCS7, BTN2A2, BTN3A1, BTN3A2, C1orf54, CACNA1I, CALN1, CATSPER2, CCNDBP1, CCS, CDAN1, CDK2AP1, CERS6, CHRM4, CKAP5, CKMT1A, CKMT1B, CNNM2, CNTN4, CREB3L1, CRHR1, CSTPP1, CTSF, CUL3, CXXC5, CYB561, CYB561D2, DAGLA, DGKZ, DNAJC19, FADS1, FADS2, FADS3, FEN1, FTH1, FXR1, GNAI2, H2BC12, H4C11, H4C8, HCN1, HIP1R, HSPA9, HYAL2, HYAL3, HYPK, IFRD2, IGSF9B, KANSL1, KCNB1, KCNG2, KLF10, KLF6, KMT2E, KMT5A, LCMT2, LINC02210-CRHR1, LRRC37A, MAD1L1, MAIP1, MAP1A, MAPDA, MAPT, MDK, MFAP1, MORN1, MPHOSPH9, MRM2, MTRFR, NAB2, NGEF, NOSIP, NPRL2, NSF, NUDT1, OR14J1, OR2H2, PDIA3, PEX10, PITPNM2, PLCH2, PLEKHO1, PLPP5, PPIP5K1, PRKCD, PRKD3, PRPF3, PRR12, PTGIS, PTN, QPCT, RAB3IL1, RASSF1, RBM5, RER1, RFT1, RGS6, RILPL1, RILPL2, SBNO1, SEMA3B, SEMA3F, SEPTIN3, SERF2, SERINC4, SMIM15, SMIM45, SNRNP35, SNX8, SPC25, SPECC1, SRPK2, STH, STRC, TMEM115, TMEM258, TMEM62, TP53BP1, TRIM26, TRIM27, TRIM8, TUBGCP4, TUSC2, TYW5, UBR1, UBR5, ULK2, VPS29, VPS45, WBP1L, WNT3, XPNPEP1, XRN2, ZDHHC24, ZKSCAN3, ZMYND10, ZNF106, ZNF184, ZSCAN12, ZSCAN2, ZSCAN29, ZSWIM6
Column: NIHMS1812254-supplement-7.xlsx-Table_S6C_Glu_90min-Unnamed_3
Caption: predictions were obtained, nominating 272 variants that overlapped enhancers linked to 258 unique genes (**Table S6**)

Genes (73): ACE, AKAP10, AMBRA1, ANK3, BCL11B, BORCS7, BTN2A1, CACNA1C, CACNB2, CALN1, CLU, CNNM2, CNTN4, CRHR1, CSTPP1, CTSF, CXXC5, DDR1, DGKZ, DPYD, DRD2, FADS1, FANCA, FURIN, H2BC12, H4C11, HSPA9, IGSF9B, KCNB1, KCNG2, KLF10, KMT5A, LRRC37A, MAN2A1, MAP1A, MAU2, MED27, MRPL33, MSRA, MTRFR, NGEF, NT5DC2, PITPNM2, PLCH2, PLEKHO1, PPP1R13B, PRR12, PTPRF, QPCT, RBX1, RFT1, SGCD, SLC68A1, SMARCD1, SPATS2L, SRPK2, STH, THRA, TKT, TMTC1, TRIM27, TRIM8, UBTF, VRK2, WBP1L, WNT3, WSCD2, YJEFN3, ZKSCAN3, ZMAT2, ZNF184, ZNF664, ZSWIM6
Column: NIHMS1812254-supplement-7.xlsx-Table_S6D_GABA_unstimulted-Unnamed_3
Caption: predictions were obtained, nominating 272 variants that overlapped enhancers linked to 258 unique genes (**Table S6**)

Genes (73): ACE, AKAP10, ALPK3, AMBRA1, ANK3, BCL11B, BORCS7, CACNA1C, CACNA1I, CACNB2, CALN1, CLU, CNNM2, CNTN4, CRHR1, CSTPP1, CTNND1, CTSF, CXXC5, DDR1, DGKZ, DPYD, DRD2, EGR1, FADS1, FURIN, H2BC12, H2BC15, H4C11, HSPA9, IGSF9B, KCNB1, KCNG2, KMT5A, LINC02210-CRHR1, LRRC37A, MAN2A1, MAP1A, MAPT, MED27, MRPL33, MTRFR, MYT1L, NGEF, PITPNM2, PLCH2, PPP1R13B, PRR12, PTPRF, QPCT, RBX1, RGS6, SGCD, SHANK2, SLC68A1, SMARCD1, SPATS2L, SRPK2, STIMATE, THRA, TRIM26, TRIM27, TRIM8, UBTF, UQCC5, VRK2, WBP1L, WNT3, WSCD2, YJEFN3, ZKSCAN3, ZNF184, ZNF664
Column: NIHMS1812254-supplement-7.xlsx-Table_S6E_GABA_30min-Unnamed_3
Caption: predictions were obtained, nominating 272 variants that overlapped enhancers linked to 258 unique genes (**Table S6**)

Genes (71): ACE, ADCY2, AKAP10, ANK3, BORCS7, BTN2A1, CACNA1C, CACNA1I, CALN1, CENPM, CLU, CNTN4, CRHR1, CSTPP1, CTSF, CXXC5, DDR1, DNAJC19, DPYD, DRD2, EP300, FADS1, FANCA, FURIN, H2BC12, H4C8, HSPA9, IGSF9B, KANSL1, KCNB1, KCNG2, KLF10, KLF6, KMT5A, LINC02210-CRHR1, LRRC37A, MAN2A1, MAP1A, MAU2, MED27, MRPL33, MSRA, MTRFR, NAB2, NGEF, OR2H2, PABPC1L, PITPNM2, PLCH2, PPP1R13B, PPP1R18, PRR12, PTPRF, QPCT, RFT1, RGS6, SHISA8, SMARCD1, SRPK2, STH, THRA, TMTC1, TRIM27, UBTF, UQCC5, WBP1L, WNT3, ZKSCAN3, ZMAT2, ZNF184, ZNF664
Column: NIHMS1812254-supplement-7.xlsx-Table_S6F_GABA_90min-Unnamed_3
Caption: predictions were obtained, nominating 272 variants that overlapped enhancers linked to 258 unique genes (**Table S6**)

Genes (9): ATF3, BTG2, EGR1, EGR3, FOS, FOSB, JUNB, NR4A2, TOB2
Column: NIHMS1812254-supplement-5.xlsx-Table_S4A_Glu_ERG_enhancers-Unnamed_4
Caption: enhancers were indeed enriched for genes induced 4 h after the activity (Figures 4B; **Table S4**)

Genes (13): ATF3, ATG101, CLK1, EGR3, EIF4A3, FOS, GADD45G, JUNB, MCL1, NR4A1, NR4A2, TIPARP, ZC3H12C
Column: NIHMS1812254-supplement-5.xlsx-Table_S4B_GABA_ERG_enhancers-Unnamed_4
Caption: enhancers were indeed enriched for genes induced 4 h after the activity (Figures 4B; **Table S4**)

Genes (133): ADIPOR2, ADRA1B, AEBP2, AEN, AJAP1, ATF3, AVPI1, B3GALNT2, BACH2, BAIAP2, BHLHE40, BTAF1, C1GALT1, CAST, CAVIN1, CBFB, CDKN1A, CEMIP, CKS2, CREB3L2, CSRNP1, CTNNAL1, DDX20, DUSP14, DUSP4, DUSP5, EIF2AK3, EIF4A3, ERF, ESYT2, ETS2, ETV3, ETV5, F2RL1, FAM163A, FNDC9, FOS, FOSB, GAD2, GADD45A, GAS2L3, GCH1, GCSAM, GEM, GPR3, GPR83, HIVEP2, HOXD1, HYCC1, IER2, IL10RA, ILRUN, INSIG1, IRX4, ITGA6, JARID2, JMJD1C, JUND, KCNA1, KCNA4, LDLR, LIPG, LMNA, MAFB, MAP3K2, MAP3K8, MBNL2, MCHR1, NAB2, NEDD9, NIPAL1, NPAS4, NPC1, NPTX1, NR4A2, NRIP1, PAM, PCSK1, PER1, PGAP1, PHLDA1, PIM3, PMEPA1, PNPLA8, PPP1R15A, PPP1R15B, PPP2R1B, PRLR, PROX1, PWWP2B, PXDC1, RANBP2, RARA, REM2, RGS4, RIPPLY3, RNF122, RNF217, SALL1, SCG2, SDCBP, SEC24D, SHC4, SIK1, SIPA1L2, SIX3, SLC2A3, SLC5A7, SLC6A17, SLC7A5, SMC5, SPHK1, SPRY4, SPSB1, SSX2IP, STARD13, STK35, STK40, SUSD6, TEAD1, TET3, TP53INP2, TRIB1, TUNAR, TYRO3, UBASH3B, UTS2, VGF, ZC3H12C, ZEB2, ZFP36, ZNF552, ZSWIM6
Column: NIHMS1812254-supplement-5.xlsx-Table_S4C_Glu_LRG_enhancers-Unnamed_4
Caption: enhancers were indeed enriched for genes induced 4 h after the activity (Figures 4B; **Table S4**)

Genes (402): ABTB2, ACAN, ACTN1, ACVR1, ACVR1C, ADAMTS2, ADIPOR2, ADRA1B, AEN, AGAP3, AGO2, AGPAT4, AHI1, AKIRIN1, ALOX5, ANGPT2, ARFGEF3, ARHGAP10, ARHGAP29, ARHGAP42, ARIH1, ARPP21, ATF3, ATG16L1, ATP13A3, ATP1B1, ATP2B1, ATXN1L, AVPI1, B3GALNT2, B3GNT2, BACH2, BDNF, BICDL1, BMP2K, BRINP2, BTAF1, BTBD3, BTG3, C2CD4A, C3orf52, CALCA, CAST, CAVIN1, CBFB, CCDC61, CCND2, CCNL1, CCSAP, CD2AP, CD83, CDC14B, CDH1, CDK6, CDKN1A, CEBPB, CEP85L, CGA, CHAT, CHKA, CHRM5, CHST8, CITED1, CLDN6, CPEB2, CREB3L2, CREM, CRY1, CRYBG1, CSRNP1, CTNNA3, CTNNAL1, CXCL12, CYCS, CYSTM1, DBF4, DCUN1D3, DDX20, DLK1, DOK5, DRD1, DUSP14, DUSP3, DUSP4, DUSP5, EEIG1, EFR3A, EIF2AK3, EIF4A3, ELK4, ELOVL5, ELOVL6, ELOVL7, EPHA2, ESYT2, ETF1, ETS2, ETV3, ETV4, ETV5, EZH2, EZR, F2RL1, FAM167A, FAM171B, FASTKD5, FAT1, FGF5, FGFR1, FIGNL1, FKBP14, FLNA, FNDC3A, FOS, FOSB, GAD1, GAD2, GADD45A, GADD45G, GALNT7, GALR1, GATA2, GCC1, GCH1, GCNT4, GCSAM, GEM, GLCE, GLS, GMPR, GPAT3, GPR101, GPR3, GPR50, GPR83, GPRC5A, GSKIP, HAP1, HAPSTR1, HDAC5, HECA, HIVEP2, HMGA1, HMGCR, HOMER1, HPGD, HRH1, HS3ST2, HSD17B12, HUNK, HUS1B, HYCC1, IER2, IER3, IFRD1, IGFN1, IGSF22, IGSF6, IGSF9B, IL10RA, ILRUN, ING2, INPP1, INSIG1, INSM2, IPMK, IRF1, IRS2, IRX4, ISCA1, ITGA6, ITGAV, ITGB8, JAG1, JARID2, JUND, KCNA1, KCNA4, KCNF1, KCNK1, KCNK12, KCNMA1, KCNQ3, KLF13, KLF5, KLF6, KPNA2, KRT8, LAMA4, LARP6, LDHA, LDLR, LIPG, LMNA, LONRF1, LPIN1, LRRC4, LRRC8C, MAFB, MAN1A1, MAP3K13, MAP3K8, MAP3K9, MAPK4, MAPKAPK3, MBNL2, MC4R, MCHR1, MCUB, MDFIC, MET, METRNL, METTL9, MFAP3L, MFHAS1, MID1, MIDEAS, MPP7, MSMO1, MYLIP, MYPN, NAB1, NAB2, NABP1, NCS1, NDEL1, NEDD9, NFIL3, NGF, NGFR, NHS, NKD2, NPAS4, NPC1, NPTX2, NR3C1, NR4A2, NRIP1, OGT, OTUD4, PAK6, PAM, PAQR3, PCDH18, PCDH20, PCGF5, PCSK1, PDGFB, PDK4, PDP1, PER1, PHLPP1, PIM3, PLEKHH2, PLEKHH3, PLPP4, PMAIP1, PMEPA1, PMFBP1, PNOC, PNPLA5, PNPLA8, POLR1F, POPDC3, PPARG, PPARGC1A, PPP1R15A, PPP1R15B, PPP2R1B, PPP2R2D, PPTC7, PRSS23, PSME4, PTCHD4, PTGER4, PTGFR, PTTG1, PWWP2B, PXDC1, RAB20, RAB31, RARA, RASGEF1A, RASGEF1B, RASGRF1, RELL1, RELT, REM2, RGS2, RGS4, RHBDL3, RHEB, RHOQ, RIPOR2, RIPPLY3, RNF168, RNF183, RNF217, RPS6KA6, RRAGC, RRAGD, RTL1, RTN4RL1, RYBP, SAMD4A, SCG2, SDCBP, SEC24D, SESN3, SGMS2, SGPP2, SHC4, SIK1, SIK3, SIPA1L2, SLC18A3, SLC25A25, SLC25A51, SLC2A3, SLC36A4, SLC38A2, SLC5A7, SLC6A17, SLC6A6, SLC7A1, SLC7A5, SLCO4A1, SLCO5A1, SMC5, SNX9, SOCS4, SPRED1, SPRED2, SPRY2, SPRY4, SPSB1, SPSB4, SPTLC2, SQSTM1, SSX2IP, ST14, ST3GAL5, ST7, ST8SIA5, STAC2, STARD13, STARD4, STARD5, STAT3, STK17B, STK35, STK40, SUMO4, SV2C, SYT4, TCF7, TEAD4, TET3, TFPI2, TGIF1, THBS1, TIMP1, TIPARP, TLE3, TMCC2, TMEM100, TMEM200A, TNFAIP3, TOB2, TOR1AIP1, TP53AIP1, TP53INP2, TPST1, TRIB1, TRIM35, TRPC6, TUNAR, UBASH3B, UBE2O, UBE2QL1, UBL3, UBN1, USP2, VEGFC, VGF, VGLL3, VPS37B, WDR45B, WEE1, XKR6, ZC3H12C, ZCCHC12, ZCCHC2, ZFP36, ZFP36L2, ZFPM1, ZNF143, ZNF385B, ZNF516, ZNF552, ZNRF3, ZSWIM6
Column: NIHMS1812254-supplement-5.xlsx-Table_S4D_GABA_LRG_enhancers-Unnamed_4
Caption: enhancers were indeed enriched for genes induced 4 h after the activity (Figures 4B; **Table S4**)

Genes (336): ABCA1, ABCA12, ABCB1, ABCD2, ACSL3, ADAMTSL2, ADCY2, ADCY7, ADCYAP1, ADD3, ADGRB1, ADGRG2, ADRA1D, ADRA2A, ADRA2C, AGT, AIM2, AKNA, AKR1C3, ALK, ARHGAP20, ARHGAP22, ARHGAP24, ASAH2, ATF3, ATP2B2, B3GAT1, B3GAT2, BARHL2, BHLHE41, BMP7, C11orf87, C1QL3, CACNA1I, CADM3, CALCB, CALCRL, CAPN5, CASZ1, CBLN2, CD1D, CD99, CDC6, CDH11, CDK14, CDK15, CDKL1, CDKN2B, CHRM2, CHRNA5, CHRNA6, CHRNB3, CHST8, CIT, CKMT1B, CLEC2L, COTL1, CPAMD8, CPEB2, CPNE8, CREB5, CRISPLD1, CTXN3, CUX2, DAB1, DDAH1, DHCR24, DHRS2, DIPK1A, DKK2, DNAH9, DOK5, DPCD, DRD2, DRGX, EBF1, EDIL3, EDNRA, EFEMP1, EGFL6, EGLN3, EHD2, ELAVL4, ENC1, ENTREP2, EPB41L3, EPHA7, ETNK2, EYA1, EYS, FABP3, FABP6, FABP7, FAT3, FBXO15, FBXO2, FEZF2, FIBCD1, FILIP1, FRMPD1, FSTL4, FZD1, FZD7, GABRA5, GABRR1, GADD45A, GALNT2, GAS2, GBX2, GCOM1, GDF6, GDF7, GMPR, GPM6A, GPR37, GPX3, GPX8, GRB14, GRM7, GRM8, HLX, HOPX, HOXA1, HOXD1, HOXD8, HRK, HS3ST2, HS6ST3, HSPB1, HTR1B, HTR3A, HTR5A, IFIT3, IGLL1, IGSF21, IGSF22, IL13RA2, INPP5F, INSM2, IRS1, IRX1, ISL2, ITGAV, IYD, KCNJ12, KCNK12, KCNK9, KCNQ3, KCTD12, KIAA1217, KIRREL1, KLKB1, LARGE1, LATS2, LAYN, LDLRAD4, LHX4, LHX9, LMO3, LMX1B, LRRC8C, LRRK2, LRRTM1, LRRTM2, LTBP1, MAB21L2, MAMLD1, MC4R, MCAM, MINAR1, MMP2, MMRN2, MN1, MND1, MOB3B, MYC, NCKAP5, NDRG1, NEB, NEFL, NEFM, NELL2, NFATC1, NFIA, NFIB, NGB, NGFR, NHLH2, NID1, NKX6-1, NOG, NPTX1, NR5A2, NRN1, NTNG2, NUDT4, NXPH1, OLFM1, ONECUT3, OSBPL3, P3H2, PAPPA2, PAQR8, PCBP3, PCSK6, PDE1B, PDE2A, PDLIM3, PDLIM4, PDYN, PHF21B, PHOX2B, PIEZO2, PIRT, PITX2, PLCH1, PLEKHF1, PLEKHG1, PLOD1, PLPPR5, POLE4, POPDC3, POU3F2, POU3F3, POU4F1, POU4F2, POU4F3, PPIC, PPP1R1C, PRDM6, PREX2, PRKCB, PRKG2, PRLHR, PRSS12, PTER, PTGFR, PTPRG, PXDC1, RALB, RAMP1, RASGEF1A, RASSF3, RBFOX1, RBFOX3, RBMS1, RBMS3, RGMA, RGS10, RGS7BP, RHBDL3, RNF152, RPRM, RSPO3, RSRC1, RTN4RL2, SALL3, SCN1A, SCUBE1, SDC1, SDK2, SELPLG, SEMA3C, SHH, SHISA6, SHOX2, SIX2, SLC12A7, SLC16A3, SLC17A6, SLC1A6, SLC22A23, SLC24A4, SLC25A18, SLC2A8, SLC35F1, SLC39A11, SLC5A1, SLC5A7, SLIT3, SORCS2, SPAG17, SPARCL1, SPATS2L, SPSB4, ST3GAL1, ST3GAL6, ST6GALNAC3, STARD13, STOM, SULF2, SV2C, SYNPO2, SYT2, SYTL2, TBL1X, TBX2, TCF24, TCF7L2, TEK, TG, THY1, TIAM1, TLE1, TLL1, TLL2, TMC3, TMCO4, TMEM100, TMEM132E, TMEM163, TMEM233, TMEM54, TNFAIP8, TNR, TNS1, TPBGL, TRHR, TRPC3, TRPC7, TSPAN2, UBE2QL1, UNC5A, UST, UTRN, VANGL1, VAX2, VEPH1, WNT9A, ZBTB16, ZMAT4, ZNF311, ZNF521, ZNF703, ZNF704, ZPLD1
Column: NIHMS1812254-supplement-3.xlsx-Table_S2A_Glu_Neurons-Unnamed_4
Caption: of 2,048 differential enhancers associated with DEGs between Giu and GABA neurons were identified (**Table S2**)

Genes (569): ABAT, ACER2, ACOXL, ACSS3, ACTA1, ADAD2, ADAM12, ADAMTS18, ADAMTS19, ADAMTS20, ADAMTSL1, ADGRG1, ADRA1A, AK7, ALDH1A1, ALPK3, AMBN, AMOTL1, AMPD3, ANKRD1, ANO1, ANO2, ANTXR2, APPL2, ARAP3, ARFIP1, ARHGAP18, ARHGAP25, ARHGAP28, ARHGAP6, ARHGEF16, ARRDC4, ASCL1, ASCL2, ASS1, ATF5, ATP2A3, ATP2C2, AUTS2, B3GLCT, B3GNT5, BACE2, BARHL1, BARX1, BCHE, BDNF, BEST3, BHLHE22, BMP8A, BMP8B, BRS3, BSX, BTBD3, BTG2, BUB3, C6, CACNA1G, CACNG3, CALB1, CALB2, CAMK2A, CAMK4, CCDC8, CCKBR, CD47, CDC25B, CDC42BPG, CDC50B, CDCA7, CDH1, CDH12, CDH20, CDH23, CDH3, CDHR2, CDKN2C, CEMIP, CES4A, CFAP77, CHADL, CHMP4C, CHODL, CHRM4, CHST14, CHST9, CIMAP3, CMPK2, CMTM7, CMTM8, CNGA3, CNGB1, CNMD, COBL, COBLL1, COL11A1, COL17A1, COL1A2, COL24A1, COL28A1, COL2A1, COL4A3, COL4A4, COL4A6, COL6A6, COL8A2, CPNE2, CPQ, CPXM2, CRABP1, CREB3L2, CRHBP, CRHR2, CRYBG1, CTSO, CTSZ, CXCL14, CYP27A1, CYSLTR2, DACT1, DCC, DCHS2, DCLK3, DDC, DEGS2, DEUP1, DGKG, DHRS4, DIO3, DIPK2A, DIRAS3, DLGAP1, DLGAP2, DLK1, DLX1, DLX2, DLX5, DLX6, DNAH3, DRD1, DRP2, EDN3, EFCC1, EFNA5, EGFR, EGR4, ELAPOR1, EMILIN3, EML6, ENOSF1, ENOX2, EPAS1, EPCAM, EPHB6, EPHX2, ERO1B, ESR2, ETS1, ETV5, ETV6, EVA1A, EVX1, FAM13C, FAM3B, FGD3, FGF17, FGFR2, FILIP1L, FLI1, FLRT2, FNDC3B, FNDC9, FOS, FOXA2, FOXO6, FOXP1, FOXP2, FOXP4, FRAS1, FREM2, FREM3, FRMD4B, FRMPD4, FSTL1, FTCD, FZD5, FZD6, GAB1, GABRA4, GABRB2, GAD1, GAD2, GAL, GALNT3, GALNTL6, GATA2, GCGR, GCH1, GCK, GCNT1, GDNF, GHRH, GHSR, GJA1, GJD2, GLP1R, GLYCTK, GNA14, GNAI2, GNAT3, GNG12, GNG13, GNG8, GNRH1, GOLT1A, GPR135, GPR150, GPR160, GPR6, GPSM2, GPX2, GRAMD2B, GRB7, GRIA1, GRIA2, GRID2IP, GRIK2, GRM3, GRP, GSAP, GSG1, GSTT2B, H2AJ, HHLA2, HLA-DPB1, HMCN1, HMX2, HMX3, HPGD, HPN, HSPA12B, HTR2A, HYI, ID3, ID4, IFNLR1, IGFBPL1, IGFN1, IL20RA, ILDR2, INHA, INSM1, INSRR, IPO8, ITPRIPL2, JDP2, JPH1, KAT6B, KCNA3, KCNA5, KCNF1, KCNG1, KCNH4, KCNJ2, KCNK16, KCNMB2, KCNMB3, KCNQ1, KCNQ4, KCNQ5, KIAA0319, KIF13B, KIF4A, KIRREL3, KL, KRT18, KRT19, KRT28, KRT8, LACC1, LAMA3, LARGE2, LBX1, LDB3, LGR6, LIN7A, LIPH, LMCD1, LMO2, LOX, LRBA, LRIG1, LRRK1, LRTM2, LXN, LZTS1, MAGEL2, MAP3K20, MAP7, MAP7D3, MAPK13, MARVELD1, MARVELD3, MASP1, MBP, MCTP2, MDFIC, MEF2C, MEIS1, MEST, METAP1D, MFGE8, MGAT4C, MKRN3, MNX1, MOB3C, MOSPD1, MPPED2, MRAP2, MS4A8, MSX1, MSX2, MYB, MYH14, MYH7, MYL7, MYO10, MYO15A, MYO18B, MYO1H, MYO3A, NAALADL1, NAB1, NBPF20, NCMAP, NECAB1, NFAM1, NFATC2, NHSL1, NIPAL1, NIPAL2, NIPSNAP3B, NKX2-2, NLGN1, NOS1, NPAS2, NPBWR1, NPEPL1, NPSR1, NRP1, NRSN1, NSUN7, NTSR1, NUP210, OLFM4, OPRM1, OR51E2, OVCH1, OVOL2, OXCT2, P2RX6, P4HTM, PABPC1L, PADI2, PAM, PARVA, PATJ, PAWR, PCARE, PCDH15, PCDH20, PCGF5, PCP4, PDGFC, PDGFD, PDK4, PDLIM2, PHLDA1, PIK3AP1, PITX1, PIWIL4, PKP2, PLAAT3, PLCL2, PLCXD3, PLEKHA7, PLEKHG3, PLEKHG6, PLOD2, PLPP3, PLS3, PLXNB3, PNOC, PODN, PON2, POU2F2, POU6F2, PPL, PPP1R17, PPP2R5A, PPP4R4, PRELP, PRKD3, PRLR, PRMT2IP, PROM1, PRR15, PRRG2, PRSS8, PRTFDC1, PTCH1, PTPN6, PTPRO, PTPRZ1, PVRIG, QPCT, RAB17, RAB19, RAB3B, RAC2, RADX, RASD1, RASGRF1, RASGRP1, RASSF6, RBP1, RFTN1, RFX2, RGS16, RGS4, RGS9, RIPK4, RIPOR2, RIPPLY3, RIT2, RND3, RNF144B, RNF182, RNF212, ROR2, RP2, RPH3A, RPRML, RTKN, RTP1, S100A11, S100A6, SCGN, SCIN, SCNN1A, SCNN1G, SDCBP2, SDK1, SEMA6A, SERINC2, SERPINA10, SERTAD4, SERTM1, SFMBT2, SGPP2, SHC3, SHROOM1, SHROOM3, SIPA1L1, SKOR1, SLC18A2, SLC30A8, SLC32A1, SLC35D3, SLC35F3, SLC43A3, SLC6A3, SLC7A2, SLC8A1, SLFN13, SMAD9, SMARCC1, SMOC1, SNED1, SOCS3, SOX15, SOX3, SOX9, SP9, SPAG6, SPATA46, SPINK5, SPINT1, SPRN, SPRY4, SSTR3, ST14, ST18, STRA6, STUM, SULF1, SYNDIG1L, SYNE3, SYNJ2, TACR1, TCF7L1, TEAD1, TEKT2, TESMIN, TFEB, TFF3, TGFB3, THBD, THBS2, TMC2, TMEM108, TMEM117, TMEM123, TMEM164, TMEM179, TMEM61, TMEM72, TMPRSS13, TMPRSS15, TMPRSS6, TMTC1, TMTC4, TOX, TOX2, TP53BP2, TP53I11, TP53I13, TP53I3, TPBG, TPD52L1, TRH, TRPA1, TRPC4, TRPC5, TRPS1, TSPEAR, TTR, TUB, UMODL1, UNC5B, UNC5C, UNC5D, UNCX, USP27X, USP43, VASN, VCAN, VDR, VGF, VRK2, VWA5B1, VWC2, VWDE, WDR19, WFDC2, WHRN, WIPI1, WLS, WNT7A, WNT9B, XDH, ZC3H12A, ZC3HAV1L, ZEB2, ZFHX2, ZFHX4, ZFP36L2, ZNF395, ZNF503, ZP1
Column: NIHMS1812254-supplement-3.xlsx-Table_S2B_GABA_Neurons-Unnamed_4
Caption: of 2,048 differential enhancers associated with DEGs between Giu and GABA neurons were identified (**Table S2**)

Genes (60): AEBP2, ARC, ARL4D, ATF3, BHLHE40, BTBD8, BTG1, BTG2, C11orf96, CCNL1, CITED2, CSRNP1, DUSP1, DUSP4, EGR1, EGR2, EGR3, EGR4, EIF4A3, EOLA1, ETV3, FAM43A, FBXO33, FOS, FOSB, GADD45B, GPR3, ID1, IER2, INSIG1, JUN, JUNB, JUND, KLF4, MAFF, MCL1, MIDN, NFIL3, NPAS4, NR4A1, NR4A2, NR4A3, PER1, PNRC1, POLR1F, PPP1R15B, PRMT9, RASD1, RFXAP, RGS2, SIK1, SLC10A3, SLC2A3, TIPARP, TOB1, TOB2, TXNIP, ZC3H12C, ZDBF2, ZNF184
Column: NIHMS1812254-supplement-2.xlsx-Glu_45min-Table_S1_Activity-regulated_genes_Related_to_Figure_2
Caption: (Glu = 980; GABA = 1,079) with reduced expression level after stimulation (Figure S2; **Table S1**)

Genes (96): ANKRD37, ARC, ARL4D, ATF3, ATG101, BHLHE40, BTBD8, BTG1, BTG2, C11orf96, C2CD4B, CBX4, CCNL1, CGA, CITED2, CLK1, CSRNP1, DUSP1, DUSP2, DUSP4, DUSP5, EGR1, EGR2, EGR3, EGR4, EIF4A3, EOLA1, EPOP, ERF, ETV3, FBXO33, FOS, FOSB, FOSL1, GADD45B, GADD45G, GEM, GLA, GPR3, GPR50, HAUS7, ID1, ID3, IER2, IER5L, IGSF6, INHBA, INSIG1, IRF1, JUN, JUNB, JUND, KLF10, KLF2, KLF4, KLHL15, MAFF, MCL1, MIDEAS, MIDN, NFKBIZ, NPAS4, NR4A1, NR4A2, NR4A3, NRARP, OVCA2, PER1, PNP, PPP1R15A, PPP1R15B, REM2, RGS2, RRAD, SERTAD1, SIK1, SLC10A3, SLC2A14, SLC2A3, SOCS3, TIPARP, TNFSF9, TOB1, TOB2, TRIB1, TXNIP, UNCX, VGF, ZC3H12C, ZFP36, ZFP36L2, ZNF165, ZNF184, ZNF215, ZNF230, ZNF792
Column: NIHMS1812254-supplement-2.xlsx-GABA_45min-Activity_regulated_genes_in_GABA_neurons_45_min_after_depolarization
Caption: (Glu = 980; GABA = 1,079) with reduced expression level after stimulation (Figure S2; **Table S1**)

Paper: PMC9219592 (part 1 of 3)
